Paper: PMC12788879
Gene lists read by software from the paper's tables and supplementary files (Rummagene). Names were converted to human gene symbols, whatever the organism studied; row order is not kept.

Column: bmed-15-04-070.nxml-Supplementary_Table_1-Gene; bmed-15-04-070.nxml-Table_2-Gene; bmed-15-04-070.nxml-Table_3-Genes; bmed-15-04-070.nxml-Table_4-Gene
Genes (10): COL3A1 ADAM17 MMP11 BCAN NCSTN COL6A6 CTSL KLK2 COL17A1 CD44
